Gene lists read by software from the paper's tables and supplementary files (Rummagene). Names were converted to human gene symbols, whatever the organism studied; row order is not kept.

Genes (35): ABCC9, CACNA2D4, GATA4, GATA5, GATA6, GJA1, GJA5, GREM2, HCN4, JPH2, KCNA5, KCND3, KCNE1, KCNE2, KCNE3, KCNE5, KCNH2, KCNJ2, KCNJ5, KCNJ8, KCNN3, KCNQ1, LMNA, NKX2-5, NPPA, NUP155, RYR2, SCN10A, SCN1B, SCN2B, SCN3B, SCN4B, SCN5A, SYNE2, ZFHX3
Column: main.nxml--Gene
Caption: KCNN3, CAV1, PRRX1, C9ORF3, HCN4, SYNPO2L/MYOZ1, CAND2, GJA1, NEURL, CUX2, TBX5, SYNE2, and WNT8A (**Table 2**)  Common genetic variants associated with AFPITX2ZFHX3KCNN3PRRX1CAV1SYNE2C9ORF3HCN4SYNPO2L/MYOZ1WNT8ACAND2GJA1NEURLTBX5CUX2

Genes (13): CAND2, CAV1, CUX2, GJA1, HCN4, KCNN3, NEURL1, PITX2, PRRX1, SYNE2, TBX5, WNT8A, ZFHX3
Column: main.nxml--Nearest_gene

Paper: PMC6150102
